Paper: PMC7250806
Gene lists read by software from the paper's tables and supplementary files (Rummagene). Names were converted to human gene symbols, whatever the organism studied; row order is not kept.

Column: 12022_2020_Article_9608.nxml--Gene
Caption: of 45 ng DNA was used to perform multiplex PCR (four primer pools with **1**)  Genes and exons included in NGS analysisMAPK3MDM2METMLH1MSH2NF1NRASPALB2PBRM1PDGFRaPIK3CAPTENRAF1RNF43RPA1SF3B1SMAD4SMARCA2SMARCA4SMARCB1STK11TP53TSC1TSC2
Genes (23): AKT1, AKT2, ARID1A, ARID1B, ATM, BAP1, BCLAF1, BRAF, BRCA1, BRCA2, EGFR, ERBB2, GNA11, GNAQ, GNAS, IDH1, IDH2, KDM6A, KIT, KRAS, MAP2K1, MAP2K2, MAPK1

Column: 12022_2020_Article_9608.nxml--Gene_1
Genes (23): MAPK3, MDM2, MET, MLH1, MSH2, NF1, NRAS, PALB2, PBRM1, PIK3CA, PTEN, RAF1, RNF43, RPA1, SF3B1, SMAD4, SMARCA2, SMARCA4, SMARCB1, STK11, TP53, TSC1, TSC2
